Paper: PMC10115423
Gene lists read by software from the paper's tables and supplementary files (Rummagene). Names were converted to human gene symbols, whatever the organism studied; row order is not kept.

Column: v1.xml-TABLE_2-Unnamed_0
Genes (21): ELAVL1 RBM15B METTL14 IGF2BP1 YTHDC1 LRPPRC CBLL1 YTHDF2 ALKBH5 METTL3 FTO YTHDF3 FMR1 VIRMA YTHDF1 YTHDC2 HNRNPA2B1 WTAP HNRNPC ZC3H13 RBM15
